Paper: PMC8782153
Gene lists read by software from the paper's tables and supplementary files (Rummagene). Names were converted to human gene symbols, whatever the organism studied; row order is not kept.

Column: v1.xml-Table_1-Symbol
Genes (18): TP53, NLRP3, PRKDC, LIG4, BRCA2, ISG15, MDM2, XRCC5, IRAK4, MAP3K7, RIGI, TBK1, IFNG, RAD50, IL18, ATM, IFNAR1, TLR7
